Source: Rummagene, which extracts columns of genes from supplementary tables. Genes are given as human symbols even where the study used another organism, and not in the table's order.

Genes (16): PXMP4, ANXA2, CMTM6, SLC66A2, MEOX1, PDLIM4, ANKS1B, CRADD, NAB2, TJP3, SNX9, MT-ND1, RXRG, TXNDC5, ILF3, SH3GL3
Column: 41467_2021_22975_MOESM7_ESM.xlsx-4_Genesets_used-Unnamed_333
Caption: the core eTreg cell genes, including BATF, CCND2, CCR8, TNFRSF18, and VDR, (Supplementary Data **4**)  Supplementary Data 4

Genes (17): PLA2R1, PYY, METAP1D, MAP1A, EHD4, RAMP1, TYMP, SLC68A1, PRKCE, ZNF442, AFTPH, PTP4A1, BFSP2, NDUFS6, MYO1E, SGPP2, UBN1
Column: 41467_2021_22975_MOESM7_ESM.xlsx-4_Genesets_used-Unnamed_334
Caption: the core eTreg cell genes, including BATF, CCND2, CCR8, TNFRSF18, and VDR, (Supplementary Data **4**)  Supplementary Data 4

Genes (16): MXI1, PLAU, MSC, SMS, METTL1, TAX1BP1, QTRT2, PIM2, TYMS, FUCA2, NEDD4, PTAFR, ZNRF1, SMC2, TBC1D16, RAMAC
Column: 41467_2021_22975_MOESM7_ESM.xlsx-4_Genesets_used-Unnamed_335
Caption: the core eTreg cell genes, including BATF, CCND2, CCR8, TNFRSF18, and VDR, (Supplementary Data **4**)  Supplementary Data 4

Genes (16): CD99, PLD1, RAB27B, UBE2J1, INPP1, MIDN, SRC, MIB1, RNF167, IKZF2, OS9, MYO6, CACNA2D2, SNRPC, UBE2T, RAB11FIP4
Column: 41467_2021_22975_MOESM7_ESM.xlsx-4_Genesets_used-Unnamed_336
Caption: the core eTreg cell genes, including BATF, CCND2, CCR8, TNFRSF18, and VDR, (Supplementary Data **4**)  Supplementary Data 4

Genes (12): E2F3, TMEM88, ZNF622, CCR8, PLXNA2, UBE2L6, CRYGS, MGAT4A, IL32, RAB3D, TBXAS1, ARL6IP1
Column: 41467_2021_22975_MOESM7_ESM.xlsx-4_Genesets_used-Unnamed_337
Caption: the core eTreg cell genes, including BATF, CCND2, CCR8, TNFRSF18, and VDR, (Supplementary Data **4**)  Supplementary Data 4

Genes (14): KLHL7, TXNDC17, WDHD1, CHD7, LAYN, BUB1B, RAB3IP, UBE2T, BEST1, MLLT3, PMAIP1, MX1, THADA, HIF1A
Column: 41467_2021_22975_MOESM7_ESM.xlsx-4_Genesets_used-Unnamed_338
Caption: the core eTreg cell genes, including BATF, CCND2, CCR8, TNFRSF18, and VDR, (Supplementary Data **4**)  Supplementary Data 4

Genes (16): RELT, AFF1, POF1B, UCHL5, NOLC1, RASGRF1, RABGEF1, EEPD1, ZNF141, CD59, DDIT4, TPMT, SDC4, MMD, PDCD1, UBE2E3
Column: 41467_2021_22975_MOESM7_ESM.xlsx-4_Genesets_used-Unnamed_339
Caption: the core eTreg cell genes, including BATF, CCND2, CCR8, TNFRSF18, and VDR, (Supplementary Data **4**)  Supplementary Data 4

Genes (15): GRSF1, IL2RA, CORO1C, MOB1A, TNFRSF4, LDHA, POLE4, PLSCR4, MAPRE2, CASR, UHRF1, FILIP1L, REV1, UBALD2, RALGPS1
Column: 41467_2021_22975_MOESM7_ESM.xlsx-4_Genesets_used-Unnamed_340
Caption: the core eTreg cell genes, including BATF, CCND2, CCR8, TNFRSF18, and VDR, (Supplementary Data **4**)  Supplementary Data 4

Genes (16): CCND2, VAMP4, DDX3X, AEBP2, MFSD2A, ARHGAP9, NCKAP5L, PMVK, POLR2F, AUNIP, FGF13, MOSPD1, PLOD2, RASA3, HIP1R, NSF
Column: 41467_2021_22975_MOESM7_ESM.xlsx-4_Genesets_used-Unnamed_341
Caption: the core eTreg cell genes, including BATF, CCND2, CCR8, TNFRSF18, and VDR, (Supplementary Data **4**)  Supplementary Data 4

Genes (15): LAMC1, MTCL1, PPFIBP1, MPDU1, RAP2A, AFAP1L2, RYK, VDAC1, GATA3, RIMBP3, CRIM1, NELL2, ADORA2A, CASP9, POLQ
Column: 41467_2021_22975_MOESM7_ESM.xlsx-4_Genesets_used-Unnamed_342
Caption: the core eTreg cell genes, including BATF, CCND2, CCR8, TNFRSF18, and VDR, (Supplementary Data **4**)  Supplementary Data 4

Genes (15): ZC2HC1A, MPI, CD80, PPP1R2, RIMBP3B, TESC, SLF2, SLC4A8, WDFY1, CISH, SLC24A3, STAT3, VDAC3, DHCR24, CDKN3
Column: 41467_2021_22975_MOESM7_ESM.xlsx-4_Genesets_used-Unnamed_343
Caption: the core eTreg cell genes, including BATF, CCND2, CCR8, TNFRSF18, and VDR, (Supplementary Data **4**)  Supplementary Data 4

Genes (16): VIM, GTPBP1, RPL22L1, RBFOX2, EPOP, PRKAR2A, RIMBP3C, MTFR2, TNFRSF18, HTATIP2, MMP12, CPLX1, PPP2R5C, SPOCK2, SLC12A2, MRPL19
Column: 41467_2021_22975_MOESM7_ESM.xlsx-4_Genesets_used-Unnamed_344
Caption: the core eTreg cell genes, including BATF, CCND2, CCR8, TNFRSF18, and VDR, (Supplementary Data **4**)  Supplementary Data 4

Genes (11): EGR2, HERPUD1, PPP4R3B, HDAC9, RBX1, PXDC1, IL2RA, PLCL2, ADPRH, SELENOS, KGD4
Column: 41467_2021_22975_MOESM7_ESM.xlsx-4_Genesets_used-Unnamed_345
Caption: the core eTreg cell genes, including BATF, CCND2, CCR8, TNFRSF18, and VDR, (Supplementary Data **4**)  Supplementary Data 4

Genes (15): MRTO4, ZBTB32, SERPINA10, VPS41, FOXO1, IRF4, PRELID2, IL13, RNF25, CCR5, NDUFC2, PPP1R9B, SPON1, EMB, DGKI
Column: 41467_2021_22975_MOESM7_ESM.xlsx-4_Genesets_used-Unnamed_346
Caption: the core eTreg cell genes, including BATF, CCND2, CCR8, TNFRSF18, and VDR, (Supplementary Data **4**)  Supplementary Data 4

Genes (15): IL12RB2, PRKD3, STAT1, MPEG1, MTAP, MYO1E, RPE65, TMCO1, APLP2, IL27RA, KIF19, ACP6, CRADD, MFGE8, WDHD1
Column: 41467_2021_22975_MOESM7_ESM.xlsx-4_Genesets_used-Unnamed_347
Caption: the core eTreg cell genes, including BATF, CCND2, CCR8, TNFRSF18, and VDR, (Supplementary Data **4**)  Supplementary Data 4

Genes (13): FLI1, MTFR1, CLIC4, KLHL42, CPSF2, PTGER4, PRR5L, TRIM21, DYNC2I2, RPH3AL, PAIP2, ZNRF1, IDE
Column: 41467_2021_22975_MOESM7_ESM.xlsx-4_Genesets_used-Unnamed_348
Caption: the core eTreg cell genes, including BATF, CCND2, CCR8, TNFRSF18, and VDR, (Supplementary Data **4**)  Supplementary Data 4

Genes (14): RPRD2, HIBCH, RBPJ, TRAF3IP3, SLC37A2, PSG4, RIPK3, APPL2, PPIC, FDPS, NMUR1, YARS1, MTHFD1, ZEB2
Column: 41467_2021_22975_MOESM7_ESM.xlsx-4_Genesets_used-Unnamed_349
Caption: the core eTreg cell genes, including BATF, CCND2, CCR8, TNFRSF18, and VDR, (Supplementary Data **4**)  Supplementary Data 4

Genes (14): ZBTB33, YBX3, TRIP13, MTHFD1L, SQSTM1, RPRM, UBASH3B, COQ3, PSG6, P2RY10, TPI1, METTL27, P2RY1, GALNT2
Column: 41467_2021_22975_MOESM7_ESM.xlsx-4_Genesets_used-Unnamed_350
Caption: the core eTreg cell genes, including BATF, CCND2, CCR8, TNFRSF18, and VDR, (Supplementary Data **4**)  Supplementary Data 4

Genes (14): CCR5, PHF20L1, CD79A, MYO5A, LRATD2, MNDA, MTHFD2, ZNF282, NLRX1, YWHAH, DPYSL2, IL10RA, CARHSP1, PSMD6
Column: 41467_2021_22975_MOESM7_ESM.xlsx-4_Genesets_used-Unnamed_351
Caption: the core eTreg cell genes, including BATF, CCND2, CCR8, TNFRSF18, and VDR, (Supplementary Data **4**)  Supplementary Data 4

Genes (15): FOS, CIB2, ZDHHC14, IL1R2, MTHFD2L, NRBP1, CEP170B, RTP4, PTGS2, SUMO2, PLPP3, LZTFL1, RORC, ZYG11B, NCLN
Column: 41467_2021_22975_MOESM7_ESM.xlsx-4_Genesets_used-Unnamed_352
Caption: the core eTreg cell genes, including BATF, CCND2, CCR8, TNFRSF18, and VDR, (Supplementary Data **4**)  Supplementary Data 4

Genes (14): ADAM9, PTPRT, COL4A6, MTMR1, GABPB1, MCAM, RXFP1, SLC25A19, ABTB2, NEO1, ZW10, AGTRAP, MZB1, ANKRD24
Column: 41467_2021_22975_MOESM7_ESM.xlsx-4_Genesets_used-Unnamed_353
Caption: the core eTreg cell genes, including BATF, CCND2, CCR8, TNFRSF18, and VDR, (Supplementary Data **4**)  Supplementary Data 4

Genes (14): MOB3A, QKI, ALOX5AP, KIF11, SLC1A1, GJB2, PFKFB3, DHODH, HTR1B, RAD9A, S100A7A, MUC1, ZWINT, WHRN
Column: 41467_2021_22975_MOESM7_ESM.xlsx-4_Genesets_used-Unnamed_354
Caption: the core eTreg cell genes, including BATF, CCND2, CCR8, TNFRSF18, and VDR, (Supplementary Data **4**)  Supplementary Data 4

Genes (12): MLST8, SAMD14, HTATIP2, B9D1, PPM1K, MYBL1, PAIP2, QRFPR, ATP10D, DLG5, RBKS, PMF1
Column: 41467_2021_22975_MOESM7_ESM.xlsx-4_Genesets_used-Unnamed_355
Caption: the core eTreg cell genes, including BATF, CCND2, CCR8, TNFRSF18, and VDR, (Supplementary Data **4**)  Supplementary Data 4

Genes (14): IRF5, MYC, HLA-DRA, SMC4, NETO2, SCAMP4, CENPU, PPP2R3A, USP2, QSOX2, CTNNA1, UBA52, LAG3, FAH
Column: 41467_2021_22975_MOESM7_ESM.xlsx-4_Genesets_used-Unnamed_356
Caption: the core eTreg cell genes, including BATF, CCND2, CCR8, TNFRSF18, and VDR, (Supplementary Data **4**)  Supplementary Data 4

Genes (14): DDR1, MYO1G, TET2, CYSLTR1, ANKRD46, SMCO4, SLC43A3, INPP5F, CYFIP1, RAB11FIP4, CD63, MAPKAPK3, SDR16C5, JUNB
Column: 41467_2021_22975_MOESM7_ESM.xlsx-4_Genesets_used-Unnamed_357
Caption: the core eTreg cell genes, including BATF, CCND2, CCR8, TNFRSF18, and VDR, (Supplementary Data **4**)  Supplementary Data 4

Genes (12): MYO5A, HPS5, SEMA3G, RAB3GAP2, MIER2, NBEAL2, ASF1B, MAPKAPK3, TPPP, SLC16A6, FLVCR2, RRM2
Column: 41467_2021_22975_MOESM7_ESM.xlsx-4_Genesets_used-Unnamed_358
Caption: the core eTreg cell genes, including BATF, CCND2, CCR8, TNFRSF18, and VDR, (Supplementary Data **4**)  Supplementary Data 4

Genes (15): RALGAPA1, RABAC1, MID1IP1, HIPK2, UCP2, ZNF2, TSPYL2, RYR2, CDH24, PRNP, CCDC32, N4BP2, SERP2, GNGT2, BUB1
Column: 41467_2021_22975_MOESM7_ESM.xlsx-4_Genesets_used-Unnamed_359
Caption: the core eTreg cell genes, including BATF, CCND2, CCR8, TNFRSF18, and VDR, (Supplementary Data **4**)  Supplementary Data 4

Genes (13): CEP290, TSPAN14, RCAN2, PSMB1, IFT80, LONRF3, EEF1D, COMMD3, NAA20, ICAM1, SHH, RCOR3, CENPE
Column: 41467_2021_22975_MOESM7_ESM.xlsx-4_Genesets_used-Unnamed_360
Caption: the core eTreg cell genes, including BATF, CCND2, CCR8, TNFRSF18, and VDR, (Supplementary Data **4**)  Supplementary Data 4

Genes (13): REL, SIM1, TRMT1, CD40LG, CCND3, RAB10, UAP1L1, MICAL2, FNDC9, NACC1, PEX11A, NDUFC2-KCTD14, EXO1
Column: 41467_2021_22975_MOESM7_ESM.xlsx-4_Genesets_used-Unnamed_361
Caption: the core eTreg cell genes, including BATF, CCND2, CCR8, TNFRSF18, and VDR, (Supplementary Data **4**)  Supplementary Data 4

Genes (14): GFOD1, NAMPT, CCL4L1, IL10RB, TNFRSF1B, REV1, RND1, ARMCX4, ACTR6, SIRPB2, CENPE, NSDHL, NINJ2, CPXM1
Column: 41467_2021_22975_MOESM7_ESM.xlsx-4_Genesets_used-Unnamed_362
Caption: the core eTreg cell genes, including BATF, CCND2, CCR8, TNFRSF18, and VDR, (Supplementary Data **4**)  Supplementary Data 4

Genes (13): FANCI, C12orf57, ZNF318, IVNS1ABP, NANS, ITGAV, GALNT7, SLC10A4, YOD1, DHCR7, RHD, CTSZ, TIAM2
Column: 41467_2021_22975_MOESM7_ESM.xlsx-4_Genesets_used-Unnamed_363
Caption: the core eTreg cell genes, including BATF, CCND2, CCR8, TNFRSF18, and VDR, (Supplementary Data **4**)  Supplementary Data 4

Genes (13): MIF4GD, NAPG, SLC25A38, LTA4H, SLC17A1, CCND1, NDRG2, AFTPH, GAS6, ROBO2, AR, SLC2A14, UNC119B
Column: 41467_2021_22975_MOESM7_ESM.xlsx-4_Genesets_used-Unnamed_364
Caption: the core eTreg cell genes, including BATF, CCND2, CCR8, TNFRSF18, and VDR, (Supplementary Data **4**)  Supplementary Data 4

Genes (12): ROS1, HLA-DQA1, NDUFA6, DCXR, CRIM1, ASXL2, C1QB, SLC17A9, NTNG2, APLP2, NPC1, NARS1
Column: 41467_2021_22975_MOESM7_ESM.xlsx-4_Genesets_used-Unnamed_365
Caption: the core eTreg cell genes, including BATF, CCND2, CCR8, TNFRSF18, and VDR, (Supplementary Data **4**)  Supplementary Data 4

Genes (12): GYPC, OLR1, MARVELD2, NKG7, NCR3, SLC18A2, PRDX3, TNIP2, CCL22, KHDRBS2, RP2, SEC24D
Column: 41467_2021_22975_MOESM7_ESM.xlsx-4_Genesets_used-Unnamed_366
Caption: the core eTreg cell genes, including BATF, CCND2, CCR8, TNFRSF18, and VDR, (Supplementary Data **4**)  Supplementary Data 4

Genes (13): NDFIP2, ATCAY, AIM2, SLC39A3, COA3, SLC1A1, MID2, RPL17-C18orf32, CD7, PSMB6, BCL2L2, LMNA, CRLF3
Column: 41467_2021_22975_MOESM7_ESM.xlsx-4_Genesets_used-Unnamed_367
Caption: the core eTreg cell genes, including BATF, CCND2, CCR8, TNFRSF18, and VDR, (Supplementary Data **4**)  Supplementary Data 4

Genes (13): SLC25A42, ACTN4, RPL37A, SLC66A3, MPND, CXCR6, NXT2, LARP1B, RPS6KA2, GOLIM4, NDRG1, WDHD1, CLNK
Column: 41467_2021_22975_MOESM7_ESM.xlsx-4_Genesets_used-Unnamed_368
Caption: the core eTreg cell genes, including BATF, CCND2, CCR8, TNFRSF18, and VDR, (Supplementary Data **4**)  Supplementary Data 4

Genes (15): KLF8, KLHL15, NDUFA9, RPL5, INPP5F, DAPP1, PLAUR, ITM2C, SLC30A6, SLC30A8, TTC27, RMND1, MEF2D, CXCR6, TLK1
Column: 41467_2021_22975_MOESM7_ESM.xlsx-4_Genesets_used-Unnamed_369
Caption: the core eTreg cell genes, including BATF, CCND2, CCR8, TNFRSF18, and VDR, (Supplementary Data **4**)  Supplementary Data 4

Genes (15): CLCN5, KCNK5, KRCC1, KLHL21, MPP1, CCNE2, SLC38A10, RAP1A, NEFH, TNFRSF1B, HDAC7, PAPSS1, CLCF1, TSTD3P, RPL7
Column: 41467_2021_22975_MOESM7_ESM.xlsx-4_Genesets_used-Unnamed_370
Caption: the core eTreg cell genes, including BATF, CCND2, CCR8, TNFRSF18, and VDR, (Supplementary Data **4**)  Supplementary Data 4

Genes (12): TRAF1, SLC39A7, CDC42BPG, PRF1, FOSL1, RPS24, CTNNA1, CASR, CUTA, NEIL3, MYBBP1A, SHCBP1
Column: 41467_2021_22975_MOESM7_ESM.xlsx-4_Genesets_used-Unnamed_371
Caption: the core eTreg cell genes, including BATF, CCND2, CCR8, TNFRSF18, and VDR, (Supplementary Data **4**)  Supplementary Data 4

Genes (15): COMMD3, CENPT, RPS6KA6, NETO2, KIF3A, SLC38A2, TNFSF14, TNIP3, HS6ST2, TTC13, CDT1, LARP1B, SLC43A2, SPPL2A, YES1
Column: 41467_2021_22975_MOESM7_ESM.xlsx-4_Genesets_used-Unnamed_372
Caption: the core eTreg cell genes, including BATF, CCND2, CCR8, TNFRSF18, and VDR, (Supplementary Data **4**)  Supplementary Data 4

Genes (15): RPL19, OTUD5, IRAK1BP1, L1CAM, NFE2L2, M6PR, RRP1, NFAT5, SLC5A1, PLAAT3, NRIP2, GTSE1, PYHIN1, TIPE2, SLC39A1
Column: 41467_2021_22975_MOESM7_ESM.xlsx-4_Genesets_used-Unnamed_373
Caption: the core eTreg cell genes, including BATF, CCND2, CCR8, TNFRSF18, and VDR, (Supplementary Data **4**)  Supplementary Data 4

Genes (15): MAP4K4, F2R, DUSP16, RAB8B, SLC6A20, NFIL3, SLC41A2, LY75, RUFY1, TOX2, B3GNT5, SYN1, ENTPD1, RCC2, GAB3
Column: 41467_2021_22975_MOESM7_ESM.xlsx-4_Genesets_used-Unnamed_374
Caption: the core eTreg cell genes, including BATF, CCND2, CCR8, TNFRSF18, and VDR, (Supplementary Data **4**)  Supplementary Data 4

Genes (13): LBP, PLS3, IFI30, EPHB6, RUNX1T1, SLC6A3, METRNL, SERAC1, CREB3L3, NFKBIZ, CORO1B, IQGAP1, TROAP
Column: 41467_2021_22975_MOESM7_ESM.xlsx-4_Genesets_used-Unnamed_375
Caption: the core eTreg cell genes, including BATF, CCND2, CCR8, TNFRSF18, and VDR, (Supplementary Data **4**)  Supplementary Data 4

Genes (14): NHEJ1, SLC7A4, NR2F6, PANX2, PLA2G2F, DEPDC1, RNF19A, RPL24, ATP5MF, SART3, CAVIN1, MAL, TMT1A, TK1
Column: 41467_2021_22975_MOESM7_ESM.xlsx-4_Genesets_used-Unnamed_376
Caption: the core eTreg cell genes, including BATF, CCND2, CCR8, TNFRSF18, and VDR, (Supplementary Data **4**)  Supplementary Data 4

Genes (14): SPP1, SAV1, NHP2, CD163, PAK2, PHKA1, RCN2, PVR, RAB11FIP4, SLC8A1, PRG2, SLAMF1, PAK3, WSCD2
Column: 41467_2021_22975_MOESM7_ESM.xlsx-4_Genesets_used-Unnamed_377
Caption: the core eTreg cell genes, including BATF, CCND2, CCR8, TNFRSF18, and VDR, (Supplementary Data **4**)  Supplementary Data 4

Genes (15): FBXW11, DUSP2, NAP1L3, AVIL, RNF149, SCD, CEACAM1, ZC3H12C, NIFK, JUN, APOBEC3H, PAM, SLFN5, TWNK, PLS3
Column: 41467_2021_22975_MOESM7_ESM.xlsx-4_Genesets_used-Unnamed_378
Caption: the core eTreg cell genes, including BATF, CCND2, CCR8, TNFRSF18, and VDR, (Supplementary Data **4**)  Supplementary Data 4

Genes (14): DHRS1, PARD6G, POLR3B, LAG3, NLN, SMTN, PCDH19, NME3, TOP2A, GAB2, TIMM9, HERC2, SEC24A, SDF4
Column: 41467_2021_22975_MOESM7_ESM.xlsx-4_Genesets_used-Unnamed_379
Caption: the core eTreg cell genes, including BATF, CCND2, CCR8, TNFRSF18, and VDR, (Supplementary Data **4**)  Supplementary Data 4

Genes (14): STON1, PSMA6, PER1, NME1, GRINA, VAMP7, SECTM1, CD86, TSC22D3, CADM1, SLC26A4, PITX1, DHRS7B, ARL4A
Column: 41467_2021_22975_MOESM7_ESM.xlsx-4_Genesets_used-Unnamed_380
Caption: the core eTreg cell genes, including BATF, CCND2, CCR8, TNFRSF18, and VDR, (Supplementary Data **4**)  Supplementary Data 4

Genes (15): LHFPL1, ATCAY, NME1-NME2, SERPINB13, TFCP2, TCN2, CAVIN3, STIL, CMTM6, MAP2K6, KIF24, IFI35, SOWAHC, SH3BGRL, SPTY2D1
Column: 41467_2021_22975_MOESM7_ESM.xlsx-4_Genesets_used-Unnamed_381
Caption: the core eTreg cell genes, including BATF, CCND2, CCR8, TNFRSF18, and VDR, (Supplementary Data **4**)  Supplementary Data 4

Genes (14): IL2RA, SERPINB9, EGR3, PARD3B, PTPN7, SOX6, PPM1M, FERMT3, NUSAP1, NPAS2, DHDDS, SLC7A8, CCR10, NME2
Column: 41467_2021_22975_MOESM7_ESM.xlsx-4_Genesets_used-Unnamed_382
Caption: the core eTreg cell genes, including BATF, CCND2, CCR8, TNFRSF18, and VDR, (Supplementary Data **4**)  Supplementary Data 4

Genes (15): AKAP5, C7orf25, NOP56, CD226, SP3, CDC42EP4, ARL3, SMIM15, HMOX1, COCH, SYNE1, ARHGAP31, SETMAR, NOB1, EDF1
Column: 41467_2021_22975_MOESM7_ESM.xlsx-4_Genesets_used-Unnamed_383
Caption: the core eTreg cell genes, including BATF, CCND2, CCR8, TNFRSF18, and VDR, (Supplementary Data **4**)  Supplementary Data 4

Genes (13): NCKAP1, LGMN, CCR5, NOC3L, LPXN, MYADM, CDKN2A, ADPRH, DTL, SIGLEC8, SPACA3, MCL1, VMP1
Column: 41467_2021_22975_MOESM7_ESM.xlsx-4_Genesets_used-Unnamed_384
Caption: the core eTreg cell genes, including BATF, CCND2, CCR8, TNFRSF18, and VDR, (Supplementary Data **4**)  Supplementary Data 4

Genes (15): NDFIP2, SLC39A6, PPARG, BCORL1, ACTG2, SLC10A7, GLUL, NIBAN1, MB21D2, NOLC1, SPATA3, BUB3, CDCP1, SLC25A29, CTSH
Column: 41467_2021_22975_MOESM7_ESM.xlsx-4_Genesets_used-Unnamed_385
Caption: the core eTreg cell genes, including BATF, CCND2, CCR8, TNFRSF18, and VDR, (Supplementary Data **4**)  Supplementary Data 4

Genes (14): REL, TUBA1A, SYNE2, SPEF2, CDKL2, NOP16, NR2C1, GOT2, IMPA2, FLT1, KPNA2, CYBRD1, SLC18A2, ATP6V1C2
Column: 41467_2021_22975_MOESM7_ESM.xlsx-4_Genesets_used-Unnamed_386
Caption: the core eTreg cell genes, including BATF, CCND2, CCR8, TNFRSF18, and VDR, (Supplementary Data **4**)  Supplementary Data 4

Genes (12): SLC1A2, SLC41A1, CCL22, GART, SPIN2A, NPDC1, TRAF1, ZFP36L1, FES, TMX1, MAPK11, PTMS
Column: 41467_2021_22975_MOESM7_ESM.xlsx-4_Genesets_used-Unnamed_387
Caption: the core eTreg cell genes, including BATF, CCND2, CCR8, TNFRSF18, and VDR, (Supplementary Data **4**)  Supplementary Data 4

Genes (14): HMMR, SPOCK1, SLC2A2, GPR68, CEBPD, GALR2, EBI3, DAPP1, KDM2B, HVCN1, TM9SF2, THADA, DLG3, NPM3
Column: 41467_2021_22975_MOESM7_ESM.xlsx-4_Genesets_used-Unnamed_388
Caption: the core eTreg cell genes, including BATF, CCND2, CCR8, TNFRSF18, and VDR, (Supplementary Data **4**)  Supplementary Data 4

Genes (13): CASP7, GPR132, NQO1, SLC30A10, EARS2, PDE7A, PLA2G4C, NEDD9, PSMA2, ADRB2, RGS9, TPP1, SPRY3
Column: 41467_2021_22975_MOESM7_ESM.xlsx-4_Genesets_used-Unnamed_389
Caption: the core eTreg cell genes, including BATF, CCND2, CCR8, TNFRSF18, and VDR, (Supplementary Data **4**)  Supplementary Data 4

Genes (13): SLC6A2, PTPN22, SPTB, NRAS, ADAT2, TECPR1, CAB39L, NCAPH, NAMPT, MEX3B, SLC41A3, SGF29, STARD7
Column: 41467_2021_22975_MOESM7_ESM.xlsx-4_Genesets_used-Unnamed_390
Caption: the core eTreg cell genes, including BATF, CCND2, CCR8, TNFRSF18, and VDR, (Supplementary Data **4**)  Supplementary Data 4

Genes (13): SPTLC2, SLC6A6, NRM, SYK, SUMO1, SMAD1, SCAMP1, TSPAN13, ARHGAP15, TENT5C, CCND2, DESI1, TLNRD1
Column: 41467_2021_22975_MOESM7_ESM.xlsx-4_Genesets_used-Unnamed_391
Caption: the core eTreg cell genes, including BATF, CCND2, CCR8, TNFRSF18, and VDR, (Supplementary Data **4**)  Supplementary Data 4

Genes (12): ATF6, MISFA, RIPOR1, LPCAT1, SLC7A5, UGP2, COL9A2, NRROS, GLIS3, H2BC15, TMEM50A, KLHL25
Column: 41467_2021_22975_MOESM7_ESM.xlsx-4_Genesets_used-Unnamed_392
Caption: the core eTreg cell genes, including BATF, CCND2, CCR8, TNFRSF18, and VDR, (Supplementary Data **4**)  Supplementary Data 4

Genes (14): ZBED2, PRR5L, NSMF, DECR1, SLCO1A2, VDR, NUDT14, DGKA, ARMC7, ANXA11, SRGAP1, AZIN1, LAPTM4A, CALM3
Column: 41467_2021_22975_MOESM7_ESM.xlsx-4_Genesets_used-Unnamed_393
Caption: the core eTreg cell genes, including BATF, CCND2, CCR8, TNFRSF18, and VDR, (Supplementary Data **4**)  Supplementary Data 4

Genes (14): ACTA2, IKZF3, PCCB, SLCO6A1, LEPROT, NPTN, TSPYL2, NT5DC3, ADTRP, CHST10, PTP4A1, ST3GAL3, RAD54L, CD80
Column: 41467_2021_22975_MOESM7_ESM.xlsx-4_Genesets_used-Unnamed_394
Caption: the core eTreg cell genes, including BATF, CCND2, CCR8, TNFRSF18, and VDR, (Supplementary Data **4**)  Supplementary Data 4

Genes (12): NTN4, DIPK1B, NTRK1, BACE2, SGO2, MRPL30, VPS54, FAM184A, DUSP8, ST8SIA2, CACYBP, ZBTB38
Column: 41467_2021_22975_MOESM7_ESM.xlsx-4_Genesets_used-Unnamed_395
Caption: the core eTreg cell genes, including BATF, CCND2, CCR8, TNFRSF18, and VDR, (Supplementary Data **4**)  Supplementary Data 4

Genes (13): CYP20A1, CACNA1S, HIVEP3, CISH, MT-CO3, CNNM2, FGFR2, ARID3B, STEAP1, FOS, FAM53B, NUCB1, SOCS3
Column: 41467_2021_22975_MOESM7_ESM.xlsx-4_Genesets_used-Unnamed_396
Caption: the core eTreg cell genes, including BATF, CCND2, CCR8, TNFRSF18, and VDR, (Supplementary Data **4**)  Supplementary Data 4

Genes (12): CCNA2, NAF1, WHRN, IL1R2, RRN3, NUDCD1, TSPAN5, PDE4B, SYNE2, TPM4, NUDT5, STMN1
Column: 41467_2021_22975_MOESM7_ESM.xlsx-4_Genesets_used-Unnamed_397
Caption: the core eTreg cell genes, including BATF, CCND2, CCR8, TNFRSF18, and VDR, (Supplementary Data **4**)  Supplementary Data 4

Genes (11): TMEM237, PRG4, SQOR, GZMA, SNX5, STPG2, NELL2, PLP2, STN1, CABLES1, TTC8
Column: 41467_2021_22975_MOESM7_ESM.xlsx-4_Genesets_used-Unnamed_398
Caption: the core eTreg cell genes, including BATF, CCND2, CCR8, TNFRSF18, and VDR, (Supplementary Data **4**)  Supplementary Data 4

Genes (11): PLAGL1, ORAI1, COX8A, PDXP, IFNG, JAG2, SURF2, NEBL, GBP4, KSR1, GRSF1
Column: 41467_2021_22975_MOESM7_ESM.xlsx-4_Genesets_used-Unnamed_399
Caption: the core eTreg cell genes, including BATF, CCND2, CCR8, TNFRSF18, and VDR, (Supplementary Data **4**)  Supplementary Data 4

Genes (12): NDN, PKD2, MAFF, SUV39H2, MAPKBP1, STING1, ZNF662, HNRNPLL, MAST4, SGPP1, ORMDL2, RNF125
Column: 41467_2021_22975_MOESM7_ESM.xlsx-4_Genesets_used-Unnamed_400
Caption: the core eTreg cell genes, including BATF, CCND2, CCR8, TNFRSF18, and VDR, (Supplementary Data **4**)  Supplementary Data 4

Genes (12): SOCS1, OSM, SYN2, PTGS1, FLVCR2, CENPW, SOS1, NUCB1, SERINC3, RASAL1, PGAM1, DENND6B
Column: 41467_2021_22975_MOESM7_ESM.xlsx-4_Genesets_used-Unnamed_401
Caption: the core eTreg cell genes, including BATF, CCND2, CCR8, TNFRSF18, and VDR, (Supplementary Data **4**)  Supplementary Data 4

Genes (14): KIF15, KCTD17, B9D2, CASS4, ENTPD5, TCN2, GK, TEX30, PAG1, SYT3, LIPA, SPACA9, TTN, SOCS2
Column: 41467_2021_22975_MOESM7_ESM.xlsx-4_Genesets_used-Unnamed_402
Caption: the core eTreg cell genes, including BATF, CCND2, CCR8, TNFRSF18, and VDR, (Supplementary Data **4**)  Supplementary Data 4

Genes (12): PSEN1, MUSTN1, TWIST1, POU3F1, LAG3, ACTR3C, SPICE1, SLC26A2, CDK19, TADA1, CPPED1, PAICS
Column: 41467_2021_22975_MOESM7_ESM.xlsx-4_Genesets_used-Unnamed_403
Caption: the core eTreg cell genes, including BATF, CCND2, CCR8, TNFRSF18, and VDR, (Supplementary Data **4**)  Supplementary Data 4

Genes (13): TADA2A, GNGT2, IRS2, PAK1, CUL9, SPRED1, XYLT2, LRRC61, ACOT11, CDC6, KLRB1, BAZ1A, CSF3R
Column: 41467_2021_22975_MOESM7_ESM.xlsx-4_Genesets_used-Unnamed_404
Caption: the core eTreg cell genes, including BATF, CCND2, CCR8, TNFRSF18, and VDR, (Supplementary Data **4**)  Supplementary Data 4

Genes (11): ZIK1, RBPJ, ALDH1A2, RAD51AP1, PAK1IP1, TAF6L, TRAF3, ZNRF1, LPAR6, SQLE, ABLIM1
Column: 41467_2021_22975_MOESM7_ESM.xlsx-4_Genesets_used-Unnamed_405
Caption: the core eTreg cell genes, including BATF, CCND2, CCR8, TNFRSF18, and VDR, (Supplementary Data **4**)  Supplementary Data 4

Genes (10): PALM2AKAP2, TAOK2, SRRM2, CENPA, DZIP1, IRF4, FAM117A, SRGAP3, PALLD, REXO2
Column: 41467_2021_22975_MOESM7_ESM.xlsx-4_Genesets_used-Unnamed_406
Caption: the core eTreg cell genes, including BATF, CCND2, CCR8, TNFRSF18, and VDR, (Supplementary Data **4**)  Supplementary Data 4

Genes (11): TATDN3, FOXA1, GEM, NCK2, PCCA, PALM2AKAP2, TNFRSF4, GZMK, RASGEF1A, ITPRID2, IDI1
Column: 41467_2021_22975_MOESM7_ESM.xlsx-4_Genesets_used-Unnamed_407
Caption: the core eTreg cell genes, including BATF, CCND2, CCR8, TNFRSF18, and VDR, (Supplementary Data **4**)  Supplementary Data 4

Genes (11): ITPRIPL2, RPL3, CD44, PCED1B, ZBTB46, TBC1D22A, DUSP2, SEMA4F, SSTR1, NHS, TOX2
Column: 41467_2021_22975_MOESM7_ESM.xlsx-4_Genesets_used-Unnamed_408
Caption: the core eTreg cell genes, including BATF, CCND2, CCR8, TNFRSF18, and VDR, (Supplementary Data **4**)  Supplementary Data 4

Genes (12): CMTM7, PCGF5, RAI2, TBX3, RAD51, FRMD7, TUBB4B, KCNN4, TNNT2, TPD52, ST8SIA4, NUSAP1
Column: 41467_2021_22975_MOESM7_ESM.xlsx-4_Genesets_used-Unnamed_409
Caption: the core eTreg cell genes, including BATF, CCND2, CCR8, TNFRSF18, and VDR, (Supplementary Data **4**)  Supplementary Data 4

Genes (10): GCNT1, DMXL2, PDCD1, CHIT1, SEZ6L2, TCEAL2, SNTB2, FOXN3, PGLYRP1, PCK2
Column: 41467_2021_22975_MOESM7_ESM.xlsx-4_Genesets_used-Unnamed_410
Caption: the core eTreg cell genes, including BATF, CCND2, CCR8, TNFRSF18, and VDR, (Supplementary Data **4**)  Supplementary Data 4

Genes (12): CEP55, IKZF2, RIPK4, PCMT1, STAMBPL1, SUOX, IER5L, PTPN9, TCF24, METTL8, ELK4, TNS3
Column: 41467_2021_22975_MOESM7_ESM.xlsx-4_Genesets_used-Unnamed_411
Caption: the core eTreg cell genes, including BATF, CCND2, CCR8, TNFRSF18, and VDR, (Supplementary Data **4**)  Supplementary Data 4

Genes (9): ADAMTS6, PDCL3, H2AX, IL10, PLEKHO2, INCENP, TET1, STAT3, ASB2
Column: 41467_2021_22975_MOESM7_ESM.xlsx-4_Genesets_used-Unnamed_412
Caption: the core eTreg cell genes, including BATF, CCND2, CCR8, TNFRSF18, and VDR, (Supplementary Data **4**)  Supplementary Data 4

Genes (12): SMPDL3A, FOXK1, TEX13A, RAP2B, ZBTB1, CD40LG, PLK1, HECW2, PDE12, ZBTB38, FAM78B, STK17B
Column: 41467_2021_22975_MOESM7_ESM.xlsx-4_Genesets_used-Unnamed_413
Caption: the core eTreg cell genes, including BATF, CCND2, CCR8, TNFRSF18, and VDR, (Supplementary Data **4**)  Supplementary Data 4

Genes (12): CDKL2, TNFAIP8, ENO3, TF, CPNE7, SRGN, STK24, LZTFL1, RPS26, ASTL, PDE4B, AHSP
Column: 41467_2021_22975_MOESM7_ESM.xlsx-4_Genesets_used-Unnamed_414
Caption: the core eTreg cell genes, including BATF, CCND2, CCR8, TNFRSF18, and VDR, (Supplementary Data **4**)  Supplementary Data 4

Genes (11): AEBP2, MIF4GD, TFB2M, SEMA4A, SLC7A5, STUM, PDCD1, ASB13, IL7, PDIA5, JDP2
Column: 41467_2021_22975_MOESM7_ESM.xlsx-4_Genesets_used-Unnamed_415
Caption: the core eTreg cell genes, including BATF, CCND2, CCR8, TNFRSF18, and VDR, (Supplementary Data **4**)  Supplementary Data 4

Genes (11): TSPAN13, GDF7, ITGAV, PLXNB2, CENPM, TGFB1I1, SULT2A1, PDK1, MYOF, CDCA3, SQLE
Column: 41467_2021_22975_MOESM7_ESM.xlsx-4_Genesets_used-Unnamed_416
Caption: the core eTreg cell genes, including BATF, CCND2, CCR8, TNFRSF18, and VDR, (Supplementary Data **4**)  Supplementary Data 4

Genes (9): LHFPL2, FDPS, SVIL, TLR7, ARID5A, NEIL3, PEMT, CSF2RB, UBE2C
Column: 41467_2021_22975_MOESM7_ESM.xlsx-4_Genesets_used-Unnamed_417
Caption: the core eTreg cell genes, including BATF, CCND2, CCR8, TNFRSF18, and VDR, (Supplementary Data **4**)  Supplementary Data 4

Genes (11): SERTAD1, USP3, CDK10, TMED5, SLA, PLAGL1, TTBK1, DSCC1, PFDN1, SWAP70, ARHGEF1
Column: 41467_2021_22975_MOESM7_ESM.xlsx-4_Genesets_used-Unnamed_418
Caption: the core eTreg cell genes, including BATF, CCND2, CCR8, TNFRSF18, and VDR, (Supplementary Data **4**)  Supplementary Data 4

Genes (10): PLD1, SYNE2, NR6A1, TMEM50B, ZNF165, SESN1, PFN1, TMPRSS13, RGS3, PLEKHB2
Column: 41467_2021_22975_MOESM7_ESM.xlsx-4_Genesets_used-Unnamed_419
Caption: the core eTreg cell genes, including BATF, CCND2, CCR8, TNFRSF18, and VDR, (Supplementary Data **4**)  Supplementary Data 4

Genes (10): SKAP2, DOCK9, ASPM, BATF, SYNJ2, PELI1, TNFRSF19, PGAP1, GPX7, PDE1A
Column: 41467_2021_22975_MOESM7_ESM.xlsx-4_Genesets_used-Unnamed_420
Caption: the core eTreg cell genes, including BATF, CCND2, CCR8, TNFRSF18, and VDR, (Supplementary Data **4**)  Supplementary Data 4

Genes (10): PGRMC1, ASB2, SYTL3, MAGEE1, MPEG1, PCDH1, ESCO2, TNNI3K, MAN2C1, MPHOSPH6
Column: 41467_2021_22975_MOESM7_ESM.xlsx-4_Genesets_used-Unnamed_421
Caption: the core eTreg cell genes, including BATF, CCND2, CCR8, TNFRSF18, and VDR, (Supplementary Data **4**)  Supplementary Data 4

Genes (11): TAF11, SMAP1, PHF20L1, GRK3, KAT2A, MAPKAPK3, SLC44A2, SLC16A9, RUMY2, PIM3, TNRC6A
Column: 41467_2021_22975_MOESM7_ESM.xlsx-4_Genesets_used-Unnamed_422
Caption: the core eTreg cell genes, including BATF, CCND2, CCR8, TNFRSF18, and VDR, (Supplementary Data **4**)  Supplementary Data 4

Genes (11): TNRC6B, SESN2, TAF1D, EEF1D, KIF14, SGPP1, PHGDH, PDCD4, VSTM4, TOX, SPRED2
Column: 41467_2021_22975_MOESM7_ESM.xlsx-4_Genesets_used-Unnamed_423
Caption: the core eTreg cell genes, including BATF, CCND2, CCR8, TNFRSF18, and VDR, (Supplementary Data **4**)  Supplementary Data 4

Paper: PMC8113485 (part 20 of 23)
